Paper: PMC3603265
Source: Rummagene, which extracts columns of genes from supplementary tables. Genes are given as human symbols even where the study used another organism, and not in the table's order.

Column: jah3-2-e005421.pdf-2-Nearest_Gene
Genes (9): ANGPTL4, ANKS1A, B3GALT4, DNAH5, ILRUN, LPA, PLG, SLC22A3, VEGFA
